Paper: PMC10357471
Source: Rummagene, which extracts columns of genes from supplementary tables. Genes are given as human symbols even where the study used another organism, and not in the table's order.

Column: Table_3.XLSX-Factor_-Variable
Caption: revealing a Cronbach's α of 0.873 and a KMO of 0.720. As shown in **Supplementary Table 3**  Click here for additional data file
Genes (8): KRT1, KRT10, KRT14, KRT3, KRT4, KRT5, KRT7, KRT9
